Paper: PMC10807650
Gene lists read by software from the paper's tables and supplementary files (Rummagene). Names were converted to human gene symbols, whatever the organism studied; row order is not kept.

Column: biomimetics-08-00306.nxml-Table_1-Function
Genes (6): F2, F5, F3, F7, ATP5PF, F8
